Paper: PMC7845974
Source: Rummagene, which extracts columns of genes from supplementary tables. Genes are given as human symbols even where the study used another organism, and not in the table's order.

Column: pone.0246326.s002.docx-5-
Caption: and December 7 (search 3). The details of the search strategy are provided in **S1 File**  Supplementary methods.(DOCX)  Click here for additional data file
Genes (18): FAU, PSMD1, RPS13, RPS15, RPS16, RPS17, RPS18, RPS19, RPS20, RPS21, RPS23, RPS24, RPS25, RPS26, RPS27, RPS28, RPS29, RPS5
